Paper: PMC11374804
Gene lists read by software from the paper's tables and supplementary files (Rummagene). Names were converted to human gene symbols, whatever the organism studied; row order is not kept.

Column: 41598_2024_Article_71040.nxml--qPCR_primers
Genes (14): ALDOC, GAPDH, GFAP, LDHA, MAP2, MT-ND1, MT-ND5, RBFOX3, SLC1A2, SLC1A3, SOX9, STAT3, TSPO, VIM
